Gene lists read by software from the paper's tables and supplementary files (Rummagene). Names were converted to human gene symbols, whatever the organism studied; row order is not kept.

Genes (230): ABHD2, ADAM10, ADAM17, AGTPBP1, ALYREF, AMMECR1, ANKRD33, ANLN, AQP2, AR, ASNS, ATAD2, ATAD5, ATP1B1, ATP6V0D2, ATP6V1B1, ATP6V1C1, ATP6V1E2, ATP6V1G2, BAZ1A, BRCA1, BRSK2, CAND2, CARD9, CCL3, CCNL2, CD4, CDK16, CEBPZ, CENPH, CENPI, CENPL, CEP95, CHTF18, CHUK, CIT, CKAP2L, CKAP5, CLCN7, CLDN3, CMPK2, CNTRL, COG3, COL5A3, CORIN, CPSF1, CPT1C, CSTF3, CTLA4, CXCL1, CXCL8, CXCR2, DCUN1D5, DDX10, DEPDC1, DNA2, DNAJB13, DOCK10, DRAM1, E2F8, EFNA3, EME1, EML4, ENTPD3, ENTR1, ERI1, ESCO2, EXOSC2, F11R, FAM120A, FAM76B, FLT1, FNDC5, FOSB, FOXH1, FRMD8, G2E3, G3BP1, GANAB, GBP4, GBP5, GGH, GIT1, GNL2, GPR132, GRAMD1A, GRAMD2A, GTF3C4, HAND2, HELLS, HMBS, HMGA2, HNRNPU, HRK, IFNGR1, IGF2BP3, IKBKE, IL12RB2, INSYN2B, IP6K3, ITGA6, ITGB2, IVNS1ABP, JAM2, JCHAIN, KCNH4, KCNN4, KIF12, KIF15, KIF4A, L3MBTL3, LCLAT1, LEF1, LILRB4, LLPH, LSR, LYN, LYPLA1, MAPK10, MAPK12, MCM4, MCTP2, MDM2, MEGF6, MET, MIPEP, MIS18BP1, MLEC, MPHOSPH9, MRPS35, MX1, MYB, MYL9, NCAPD2, NCAPD3, NCAPH, NCLN, NDC1, NELFCD, NEMP2, NFKB2, NIT2, NLRC5, NOP58, NRGN, NRP1, OGT, P2RX2, PA2G4, PDE2A, PDGFB, PHGR1, PIF1, PLBD2, PLCB2, PLK1, PLXNC1, POLA2, PRKAR2B, PRKX, PROX2, PRPF3, PRRC2C, PSMD1, PTPN12, RACGAP1, RAD51, RASGRP3, RBM15, RBM39, RELB, REXO4, RP9, RRM2, RTEL1, RTN4R, S100A6, SAMD3, SCN2B, SCRT1, SEMA7A, SGO1, SGO2, SH2D4B, SLC1A5, SLC20A1, SNAPC4, SNRPB2, SNRPC, SRC, SRSF10, SRSF2, SRSF6, STAT1, STT3B, SUV39H1, TAF1D, TAF4, TANC2, TASP1, TGDS, THAP12, THY1, TIA1, TMEM176B, TMEM60, TMEM62, TMEM87B, TNFRSF12A, TNNI2, TPR, TRAP1, TRPV2, TUBB1, TUBGCP4, TUG1, UHRF1, USP37, UTP20, VEGFA, VKORC1L1, WDHD1, WDR62, WFIKKN2, XAF1, XRN2, ZBTB33, ZBTB41, ZFP64, ZGLP1
Column: aging-15-205053-s004.xlsx-Sheet1-Supplementary_Table_3_232_differentially_expressed_HP-related_genes
Caption: carried out to screen 232 differentially expressed HP-related genes via using the “limma” package (**Supplementary Table 3**)

Genes (164): AFF4, ARHGAP9, ARID4B, ASH1L, ATXN7, BCLAF1, BDP1, BOD1L1, CASD1, CCL3, CCNL1, CCNL2, CCNT1, CCNT2, CD69, CDK11B, CDR2, CEBPZ, CEP95, CLCN7, CLK4, CNTRL, COG3, CSNK1A1, CTLA4, CTSE, CXCR5, DDX17, DDX3X, DDX5, DENND1C, DHX36, DICER1, DOCK10, DOCK9, DUSP6, EEA1, EML4, ENTPD1, ENTPD4, EPS8L1, ERBIN, EXOC1, EXOSC2, FAM120A, FBXL20, FOSB, FRG1, GBP4, GBP5, GBP6, GEMIN5, GNL2, GPR132, GRAP2, HNRNPH1, HNRNPR, IDE, ING4, ITGB2, ITSN2, IVNS1ABP, JAK1, JCHAIN, KCNN4, KTN1, L3MBTL3, LAX1, LGALS8, LILRB4, MALT1, MAPK8IP3, MARCHF7, MBNL1, MED8, MOB3A, MPHOSPH10, MRPS21, MTA3, MX1, MYB, MYC, MYCBP2, NAMPT, NCLN, NEMP2, NFKB2, NIPBL, NKTR, NLRC5, NR4A1, OGT, PDE2A, PDE4D, PDK1, PHF21A, PIK3C2A, PIN4, PKNOX1, PLCB2, PNISR, PPCDC, PPIL4, PPP3R1, PPP4R3A, PRMT7, PRP4K, PRPF38B, PRRC2C, RANBP6, RASA1, RBM39, RELB, RGS1, RPS6KB1, RUNDC3B, SAMD3, SEMA7A, SENP5, SESN3, SETBP1, SFT2D1, SHOC2, SIRT7, SLC16A5, SLC1A5, SLC20A1, SNAPC4, SRSF10, SRSF2, SRSF6, SRSF7, STAT1, STK39, STX4, TAF4, TBC1D2B, TENT5C, THAP12, TIA1, TMEM62, TMEM87B, TNRC6A, TOMM70, TPR, TRAF1, TRAPPC14, TRIM68, TTC14, TUG1, USP33, VPS36, VWA5A, XAF1, XRN2, ZBTB41, ZC3H14, ZC3H7A, ZC3HAV1, ZFAND2A, ZFC3H1, ZKSCAN3, ZNRF1, ZRSR2
Column: aging-15-205053-s003.xlsx-Sheet1-Supplementary_Table_2_The_list_of_HP-related_gene_sets
Caption: Firstly, a total of 761 HP-related gene sets were extracted from the MSigDB website (**Supplementary Table 2**)

Genes (180): ACAP1, ACIN1, ADAMTS10, AGTPBP1, AIFM1, ANKRD16, ANLN, ARHGAP19, ARHGAP30, ARHGAP45, ATAD2, ATAD5, BAIAP3, BAZ1A, BCLAF1, BMPR1A, BRCA1, BTK, CASP4, CD99L2, CDC16, CDK16, CDKN2C, CENPH, CENPI, CENPL, CEP95, CHTF18, CIT, CKAP2L, CKAP5, CLCN7, CMPK2, CNIH4, CPSF1, CXCL13, CYP17A1, CYP20A1, DDX46, DEPDC1, DGCR8, DHX30, DNA2, DNM1L, DYNC1LI2, DYNLL2, DZIP1, E2F8, ELMOD2, EME1, ENTPD1, ENTR1, ESCO2, ESPL1, FAM193B, FAM76B, FBXO48, FYCO1, G2E3, G3BP1, GALNT7, GANAB, GBP5, GDI1, GMEB2, GNPTAB, GPSM2, GRAMD1A, GRK5, GTF3C4, GZF1, H1-1, HELLS, HNRNPH1, HNRNPU, IFITM2, IKBKE, IL12RB2, ING1, IRAG2, IVNS1ABP, KIF15, KIF4A, MAGI3, MAN1B1, MAP3K7, MAPK8IP3, MCM4, MDM2, MIS18BP1, MLEC, MLH1, MPHOSPH9, MTMR4, MTO1, NAA35, NCAPD2, NCAPD3, NCAPH, NCLN, NDC1, NELFCD, NOP58, PANK3, PAPOLA, PCGF6, PDE4D, PHF11, PIF1, PIH1D1, PIK3C2A, PLK1, PLOD2, PLXNC1, POLA2, PPM1J, PPOX, PREB, PRKAR2B, PRPF3, PTPN12, PTPN7, PTPN9, RACGAP1, RAD51, RAF1, RASGRP1, RASGRP2, RASGRP3, RBM15, REXO4, RFK, RNF170, RNF4, RPRD1A, RRM2, RTEL1, RTF1, SAMD3, SBF1, SC5D, SEC24C, SEMA4A, SGO1, SGO2, SLC4A2, SMPDL3B, SNRNP70, SOAT2, SRSF6, SRSF7, SSR3, SUPT20H, SUV39H1, TAF1, TAF1D, TEP1, TGDS, THAP3, THY1, TMPRSS13, TNPO2, TOE1, TPR, TRAP1, TRPV2, TUBGCP4, TXLNA, UHRF1, USP15, USP37, USP5, UTP20, WDHD1, WDR62, WDR82, ZBTB41, ZCRB1, ZMYM5, ZMYND11
Column: aging-15-205053-s003.xlsx-Sheet1-Unnamed_1
Caption: Firstly, a total of 761 HP-related gene sets were extracted from the MSigDB website (**Supplementary Table 2**)

Genes (159): ABHD2, ACBD6, ACO1, ACP3, ALCAM, AMMECR1, ANK3, ANKRD33, AQP2, AR, ARHGEF15, ASNS, ATOX1, ATP1B1, ATXN10, B4GALNT1, BCAP29, BRSK2, BTF3, C2CD4C, CAMK2D, CAMK4, CAND2, CAPZB, CARD9, CD4, CLTA, COL5A3, COQ3, CORO2B, CORT, COX4I1, CPT1C, CRB3, CRIM1, DCUN1D5, DENND2B, DISP1, DMRTB1, DNAJB13, EIF3H, ESPN, ETFA, F2RL1, FAM181A, FAM3C, FAM3D, FBXL17, FGF1, FOXH1, FRMD8, FUNDC2, GAS2L1, GDF6, GGH, GNG10, GNG3, GP9, GPR25, GPR52, HAP1, HMGA2, HRK, HS1BP3, IER3, INSYN2B, IRF6, IRX1, ITGA2B, ITGA6, ITGA7, KLHL24, LCLAT1, LEF1, LMBRD1, LRBA, LRRC4B, LTBP3, LYSMD2, MBIP, MEGF6, MGMT, MIPEP, MLPH, MSH3, MTX2, MYL9, NBAS, NECTIN4, NIT2, NOL7, NPAS1, NRGN, NRP1, NTN4, NXPE1, P2RX2, PDCD1, PDGFB, PDLIM1, PDLIM2, PHGR1, PITX1, PLBD2, PPL, PPT2, PRKCB, PROP1, PRR23A, PSMG4, PTP4A2, QTMAN, RAB21, RAB8A, RASGRF2, RBM3, RBX1, RGS3, RNF138, RPH3AL, RPL23A, RPL24, RTN4R, RTN4RL1, S100A6, S1PR2, SARS1, SEMA6C, SH2D4B, SHROOM3, SLC24A3, SLC25A16, SPATA6, SSR1, SSTR2, TANC2, TANGO6, TENT5A, TM2D1, TMED7, TMEM134, TMEM171, TMEM60, TNFRSF12A, TNNI2, TRPS1, TSC22D2, TSHZ3, TTC7B, USP28, VAMP4, VAPA, VEGFA, VSTM2L, WDTC1, WNT5B, ZBTB33, ZGLP1, ZMPSTE24
Column: aging-15-205053-s003.xlsx-Sheet1-Unnamed_2
Caption: Firstly, a total of 761 HP-related gene sets were extracted from the MSigDB website (**Supplementary Table 2**)

Genes (162): ACO1, ACYP2, AGAP1, AKT2, ALYREF, ANK3, APLP1, ARL2BP, ATP6V1D, AVEN, BARHL1, BIN3, BMPR2, CAPNS1, CAPZB, CCDC85C, CCT4, CEP350, CHCHD3, CHD9, CHIC2, CHMP2B, CLDN3, COX4I1, CSTF3, DCPS, DDX10, DENND1B, DENND4C, DGUOK, DIP2C, DIS3L, DPY30, DRAM1, DSTN, EFNA3, EFNB3, ELOC, ENTPD3, ERH, ERI1, EXT2, FAM181A, FBXO27, FGF11, FIS1, FNDC5, FOXQ1, FRYL, GCNT3, GGH, GLUL, GNG3, GRAMD2A, HAND2, HES2, HEXA, HMBS, HMX3, HNRNPUL1, HSCB, HYCC1, IGF2BP3, IP6K3, IRX1, ITGA1, KCNH4, KIF12, KLHDC10, KLHL24, LEF1, LLPH, LSR, LY6G5C, LYPLA1, LYSMD2, MCTP2, MEA1, METTL9, MPHOSPH6, MRPL40, MRPL48, MRPS35, MTCH2, MTMR9, NEBL, NRGN, NRP1, NUDT19, NXPE1, ODAD3, PA2G4, PANX2, PCIF1, PDCD1, PDCL3, PDLIM1, POLR1D, POU5F2, PPBP, PPP1R3E, PRDX1, PRKX, PROX2, PRPF38A, PRPH2, PSMA2, PSMD1, PSMD13, RAB21, RLN3, RNPS1, RP9, RPF1, RPH3AL, RPL23A, RPL35A, RPSA, RWDD4, SACS, SARS1, SCN2B, SCNN1A, SCRT1, SDHD, SLITRK1, SNRPB2, SNRPC, SP2, SPEM1, SSBP3, STT3B, SUGT1, SYT6, SYT7, TASP1, TBCA, THYN1, TMEM158, TMEM176B, TRMT5, TSEN34, TSPAN6, TTBK1, TUBB1, TXNDC9, TYW2, UBE2K, UBE2V1, UNC119, VANGL2, VAPA, VDAC3, VKORC1L1, VWA2, WFIKKN2, ZBED3, ZBTB42, ZFP64, ZNRF2, ZYG11B, ZYX
Column: aging-15-205053-s003.xlsx-Sheet1-Unnamed_3
Caption: Firstly, a total of 761 HP-related gene sets were extracted from the MSigDB website (**Supplementary Table 2**)

Genes (5): CARMIL2, CORIN, FLT1, IFNGR1, STOX1
Column: aging-15-205053-s003.xlsx-Sheet1-Unnamed_4
Caption: Firstly, a total of 761 HP-related gene sets were extracted from the MSigDB website (**Supplementary Table 2**)

Genes (68): ADAM10, ADAM17, ATP6AP1, ATP6V0A1, ATP6V0A2, ATP6V0A4, ATP6V0B, ATP6V0C, ATP6V0D1, ATP6V0D2, ATP6V0E1, ATP6V0E2, ATP6V1A, ATP6V1B1, ATP6V1B2, ATP6V1C1, ATP6V1C2, ATP6V1D, ATP6V1E1, ATP6V1E2, ATP6V1F, ATP6V1G1, ATP6V1G2, ATP6V1G3, ATP6V1H, CASP3, CCL5, CDC42, CHUK, CSK, CXCL1, CXCL8, CXCR1, CXCR2, EGFR, F11R, GIT1, HBEGF, IGSF5, IKBKB, IKBKG, JAM2, JAM3, JUN, LYN, MAP2K4, MAP3K14, MAPK10, MAPK11, MAPK12, MAPK13, MAPK14, MAPK8, MAPK9, MET, NFKB1, NFKBIA, NOD1, PAK1, PLCG1, PLCG2, PTPN11, PTPRZ1, RAC1, RELA, SRC, TCIRG1, TJP1
Column: aging-15-205053-s003.xlsx-Sheet1-Unnamed_5
Caption: Firstly, a total of 761 HP-related gene sets were extracted from the MSigDB website (**Supplementary Table 2**)

Paper: PMC10683617
